Paper: PMC5748384
Gene lists read by software from the paper's tables and supplementary files (Rummagene). Names were converted to human gene symbols, whatever the organism studied; row order is not kept.

Column: v1.xml-Table_1-Gene
Genes (6): TSG101, RAB27B, STAM, PDCD6IP, RAB35, RAB27A
